Gene lists read by software from the paper's tables and supplementary files (Rummagene). Names were converted to human gene symbols, whatever the organism studied; row order is not kept.

Genes (7): ADCY1 ADCY2 ADCY3 ADCY4 ADCY5 ETFA SUGCT
Column: iovs-64-3-2.nxml--Donor
Caption: on Clinical Investigation at Johns Hopkins University School of Medicine. All donors were white. **Table 1**  Aged Control and GA Donor Eyes Used in This StudyAC1AC2AC3AC4AC5GA1GA2GA3

Paper: PMC9983703
